Paper: PMC12041368
Source: Rummagene, which extracts columns of genes from supplementary tables. Genes are given as human symbols even where the study used another organism, and not in the table's order.

Column: 42003_2025_Article_8072.nxml-Table_1-Functions
Genes (10): RORB, HSF2, TBX15, SPI1, TWIST1, SOX10, FOXL1, FOXP3, KLF9, ELF3

Column: 42003_2025_8072_MOESM3_ESM.xlsx-SD1_Germline_Gene_List-Supplementary_Data_1_Gene_IDs_in_three_candidate_germline_susceptibility_gene_lists
Genes (189): ANO8, PANK1, MVB12A, FADS2, RRAGA, PSD4, HOXD1, MUC1, COQ5, EFCAB13, PNPO, TNN, DNALI1, LAMA3, SIN3B, CDCA8, PLEKHM1, CABYR, ACOXL, UNC119B, SMIM7, HOXB9, IL1RN, LRRC46, HOXD4, C12orf43, NSF, MAPT, UNC13A, HAUS8, NR2F6, SLC6A18, ARL17B, FAM114A1, TRIM46, SKAP1, P2RX4, RSPO1, KPNB1, HOXB4, SAXO1, SYNE2, GMPS, AOC3, PIGG, PLIN2, ERC2, TBX21, SPPL2C, HOXD11, MYRF, CRHR1, RCCD1, FGD6, SKIDA1, SPATA32, HOXD13, ST3GAL3, FMNL1, TLR1, NFE2L1, SLK, THBS3, DDA1, HOXB1, HNF1A, BABAM1, ACADS, SURF6, MRPL34, ANKLE1, TIPARP, SMC2, CDC20B, ARL17A, ACBD4, GSTO1, CDK5RAP3, MLEC, ABO, ARHGAP27, TTC39C, SNIP1, NPEPPS, C19orf44, NXNL1, CPAMD8, PRR15L, TERT, USP53, COPZ2, FRMPD1, SCRN2, DDX31, USHBP1, GSTO2, TLR6, PRSS23, IFNL3, F2RL3, CLIC6, SNX11, HOXB7, HOXB5, EED, CBX1, OPRL1, CHMP4C, CCNO, ABHD8, RGS19, HOXB6, NDUFA12, MLLT10, UBE2Z, CHMP6, CHERP, BAIAP2, HOXD3, HNF1B, NR1I2, FOXL2NB, HOXD8, ANKRD29, HOXB2, ATF2, HOXD12, FOXL2, CSN1S1, TTLL6, LRRC37A2, SP2, COLGALT1, HOXB3, BST2, PRC1, TBKBP1, MRPL10, HAUS6, B4GALNT2, PAX8, GOSR2, SPPL3, COL17A1, OCEL1, LEKR1, WNT4, SSR3, CACFD1, STH, CALCOCO2, MEAF6, CCNL1, MYC, TMEM258, MED26, WNT3, JUND, FCHO1, WNT9B, AIRIM, GPX8, TDRD5, GTPBP3, MCIDAS, BEST1, RPL18A, PLVAP, BIK, CDC27, TEFM, NAT2, ZFPM2, EFTUD2, SULT1B1, HOXB8, OSBPL7, HOXD9, SP6, BNC2, LRRC37A, HOXD10, SH3PXD2A, KANSL1, DNAJC1, MTO1, MSI1, OASL, GNL2

Column: 42003_2025_8072_MOESM3_ESM.xlsx-SD2_MutSig_Correlated_Genes-Unnamed_3
Genes (126): HOXD10, PSD4, MYRF, MLEC, TLR1, HAUS6, FMNL1, MYC, WNT4, NR1I2, F2RL3, HAUS8, GOSR2, UNC13A, SPPL2C, MSI1, LRRC46, SPATA32, ERC2, LRRC37A2, SH3PXD2A, SNIP1, TTC39C, TEFM, EFTUD2, SMC2, TRIM46, CPAMD8, MRPL10, COL17A1, MTO1, RCCD1, ARHGAP27, HOXD13, MLLT10, SSR3, SP6, HOXD4, FAM114A1, FGD6, PRR15L, OPRL1, BEST1, MRPL34, GPX8, TMEM258, COLGALT1, DDA1, CHERP, NAT2, SYNE2, HOXB5, SLC6A18, GSTO1, PRSS23, THBS3, TLR6, USP53, CCNL1, ACOXL, SIN3B, SNX11, MEAF6, SCRN2, SPPL3, C12orf43, NR2F6, MED26, EFCAB13, NPEPPS, MVB12A, KPNB1, ABO, SLK, ARL17A, EED, HOXD11, SKIDA1, NXNL1, CACFD1, CDCA8, IL1RN, IFNL3, HOXD3, DNAJC1, P2RX4, HNF1A, MAPT, HOXB1, OSBPL7, TDRD5, PANK1, PRC1, LAMA3, AIRIM, HOXD9, CRHR1, WNT3, CBX1, ABHD8, WNT9B, ANKLE1, HOXB7, CABYR, HOXD8, PIGG, GSTO2, LRRC37A, C19orf44, ATF2, ANO8, FRMPD1, UBE2Z, DNALI1, OASL, GMPS, GNL2, SP2, TBKBP1, TIPARP, ST3GAL3, HOXD12, SULT1B1, COQ5, PLIN2, KANSL1

Column: 42003_2025_8072_MOESM3_ESM.xlsx-SD2_MutSig_Correlated_Genes-Unnamed_4
Genes (130): ABO, MTO1, NR2F6, SP2, SPATA32, NPEPPS, MYO18A, SNIP1, MEAF6, HOXD13, SH3PXD2A, SULT1B1, PRR15L, HOXD8, ARHGAP27, TLR1, MRPL10, ACACA, GSTO2, OPRL1, SMC2, CCNL1, MAPT, IFNL3, BEST1, MSI1, ABHD8, LRRC37A, HOXB5, PRC1, PSD4, PLIN2, UNC13A, AIRIM, THBS3, PRSS23, NXNL1, USP53, MLEC, HOXB7, EFCAB13, MYRF, KPNB1, RCCD1, ACOXL, TRIM46, FAM114A1, UBE2Z, HOXD3, OSBPL7, SPPL2C, WNT3, SPPL3, DDA1, KANSL1, MLLT10, C12orf43, TDRD5, SCRN2, HOXD10, ATF2, SLC6A18, IL1RN, MRPL34, GOSR2, NR1I2, F2RL3, TLR6, CDCA8, TEFM, C19orf44, EFTUD2, SNX11, GNL2, NEBL, FMNL1, CABYR, PANK1, DNAJC1, DNALI1, MED26, GSTO1, P2RX4, TIPARP, LAMA3, LRRC37A2, SIN3B, WNT9B, NAT2, SSR3, MYC, HOXB1, WNT4, ANO8, LRRC46, TBKBP1, ST3GAL3, PIGG, HOXD9, CBX1, SLK, FGD6, EED, CACFD1, HNF1A, HOXD12, MVB12A, SP6, HOXD4, CPAMD8, COL17A1, HAUS8, TMEM258, TTC39C, OASL, SKIDA1, CRHR1, SYNE2, ANKLE1, HAUS6, COLGALT1, ERC2, COQ5, DDX52, GMPS, FRMPD1, HOXD11, ARL17A, CHERP, GPX8

Column: 42003_2025_8072_MOESM3_ESM.xlsx-SD7_TFBS_MotifBreakR-Unnamed_9
Genes (178): ELF3, TCF7L1, MYF6, SP3, FOXK1, PRDM1, FOXP3, RXRG, SOX15, FOXO3, PAX5, DUXA, JUND, FOXO6, IRF2, GATA6, RARA, YY2, POU3F4, SCRT2, VDR, JDP2, SOX13, SMAD3, SIX2, CDX1, TBX19, LBX2, E2F4, TBX15, ZSCAN4, RORA, TBXT, HINFP, TFAP2B, E2F7, ZIC3, NRL, HOXC12, MTF1, KLF5, CEBPB, EGR3, OLIG3, BACH2, NHLH1, TP63, NFE2L2, KLF9, POU3F2, RORC, TFAP2C, ELF4, E2F1, ESR1, OLIG1, FOXC2, SPI1, SREBF1, EBF1, TWIST1, ZEB1, JUN, FOXK2, IRF1, ONECUT3, BCL6B, EGR1, NR2F1, SRF, HOXD11, IRF3, GLIS2, ASCL1, BHLHE23, RREB1, BHLHE22, ATF7, FOXF2, TBX5, IRF7, BATF3, POU2F2, GATA2, PROP1, PHOX2A, POU3F3, TP53, MAFK, GSC, FOXP2, DMRT3, POU5F1B, POU3F1, MSC, DBP, LEF1, FOXL1, RFX2, FOXA1, ESRRA, FOSL2, PBX1, ONECUT1, HNF4G, FOS, HMBOX1, ETV2, HOXC11, TCF7L2, SP2, NFKB1, DUX4, NR2C2, TFAP4, RELA, ZNF384, HOXD12, E2F3, POU2F1, RORB, E2F6, IRF8, CTCFL, ONECUT2, TP73, ZBTB7B, IRF9, ZIC1, ZNF24, FOXP1, STAT1, JUNB, RXRB, IRF4, POU1F1, REST, EHF, E2F2, ZNF410, FOXI1, ELF1, NFIL3, OLIG2, ZNF263, CEBPA, SOX9, HNF4A, HNF1B, USF2, MAFF, VENTX, GMEB2, CREB1, HNF1A, FOSL1, FOXG1, SOX10, POU5F1, ZBTB18, SP8, SOX8, HOXA13, HSF2, INSM1, USF1, FOXD1, KLF16, PLAG1, FOXD2, ZBTB7C, TEF, GATA3, SP4, FOXO4, KLF13, HLF, STAT3

Column: 42003_2025_8072_MOESM3_ESM.xlsx-SD8_TFBS_ActiveDriverWGS-Unnamed_18
Genes (64): SP4, SP2, ELF2, HOXC13, MYOD1, ETV3, NFATC4, SNAI3, HSF2, FOXL1, HOXC12, ZBTB7A, TCF4, NFAT5, HOXD10, KLF9, TBX15, ZNF354C, ETV6, TWIST1, IRF9, NFATC3, RUNX2, RORB, ELK3, THRB, SP1, EGR4, NKX2-5, IRF2, SNAI2, SPI1, EHF, THAP11, KLF11, KLF10, GABPA, IRF1, SPIB, NR1I3, SPIC, ETV2, ETV1, OTX1, HOXC11, NR2C1, FOXP3, HOXD12, KLF4, HOXD9, NR1I2, EGR2, EGR3, ERF, ELF3, MSANTD3, SP8, NFIA, TF, HSF1, NKX2-2, IRF7, SOX10, ZNF274

Column: 42003_2025_8072_MOESM3_ESM.xlsx-SD9_ActiveDriverWGS_PCAWG-Unnamed_4
Genes (8): INTS4, RB1, POLR3E, TP53, ING3, CDK12, SH3BGRL3, LATS1
